Gene lists read by software from the paper's tables and supplementary files (Rummagene). Names were converted to human gene symbols, whatever the organism studied; row order is not kept.

Genes (57): ACTA2 PTP4A1 NCOA3 MS4A13 DCP1B HNRNPA3 DENND2D GAS7 CLRN3 DESI2 ABCB9 NSG2 RTP1 PPDPFL EDA2R PTGFRN NPL CHL1 AEN ZNF251 TLE4 GDNF CDKN1A KITLG SGPP1 PLAC8 STC2 AKAP6 MTHFD1L GDF15 GARIN2 ADCY9 BCL2A1 PRPF18 ALOX5 HAAO RFLNA KDM6A DAD1 PRAG1 SMAD5 ARHGEF3 CD70 IER5 MAP4K4 RPS19 IFNGR2 RRAD HLA-B APOBEC3H TGFA RRM2B SUGCT MAP2K6 FAM133A PCDH7 EEA1
Column: 12864_2015_1643_MOESM4_ESM.xlsx-ChIP-seq_common_PMID_24120139-Unnamed_1

Genes (185): MAP4K4 DDR1 TP63 ANXA1 CAV1 SOD2 EOMES KRT8 HSPA8 CCNG1 RGS16 CDC25C SERPINB5 BID CX3CL1 IER3 CCNK GSTP1 APAF1 RABGGTA POLD1 CASP10 SCGB1D2 CASP6 SCARA3 CDKN1A TRIM22 NDRG1 PMEPA1 RAB6C SFN EEF1A1 ADARB1 BHLHE40 PLAGL1 PTP4A1 RPS27L EGFR UBD XPC PRODH GML DRAM1 PMAIP1 GPRC5A FANCC TRAF4 RRM2B RB1 RNF144B SCN3B FLT1 RBM38 DCC COL18A1 MDM2 CTSD TP53INP1 SHC1 NOS3 IGFBP7 UNC5B SCD NLRC4 EPHA2 BCL2L14 FAS CYFIP2 PCNA ACTA2 ODC1 DSC3 EPCAM HMOX1 ANLN PPM1J FBXW7 SEMA3B ARID3A SERTAD1 APC TRIAP1 HTT TNFRSF10B PIDD1 RAD51 RRM1 CES2 SEMA3F TLR3 LASP1 MLH1 IFI16 TP53AIP1 PRKAB1 AEN COP1 ABCB1 DDB2 VDR NOTCH1 TAP1 AIFM2 ALDH4A1 TIGAR TNFRSF10C TP73 STEAP3 STX6 CD59 P2RX6 CRYZ MSH2 SERPINE1 VCAN TP53I3 PDGFC IGFBP3 PTEN GADD45A FDXR IRF5 RGCC TLR8 PCBP4 STK17A GDF15 PML TNFRSF10D RRAD UBTD1 BIRC5 TYRP1 DNMT1 LGALS3 ATF3 LIF TP53 BAX HSP90AB1 DUSP1 ADGRB1 ZMAT3 PLK2 HGF APLP1 S100A9 CD82 TNFRSF10A HAMP TGFA P4HA2 PLK3 UIMC1 CASP1 MMP2 TSC2 PRDM1 GPX1 BBC3 TRPM2 AR PYCARD SH2D1A MFN2 XRCC5 PERP DDIT4 BNIP3L S100A2 BCL6 RND3 GPR87 ARHGEF7 PHLDA3 HRAS SESN1 PPM1D DKK1 PTPA EDN2 AIFM1 CRYAB PSRC1 DUSP5
Column: 12864_2015_1643_MOESM4_ESM.xlsx-Miscellaneous_PMID_24120139-Unnamed_1

Genes (143): BCL2L14 ATF3 DUSP1 HIC1 ADARB1 RRM2B VCAN TNFRSF10B MSH2 CASP1 TP53AIP1 BDKRB2 PMS2 DDB2 COP1 CHMP4C NDRG1 SERPINB5 BCL6 SERPINE1 ARID3A SCD MLH1 APAF1 GADD45A PIDD1 SERTAD1 CASP10 ACTA2 FANCC TGFA COL18A1 GPX1 TRAF4 IRF5 NLRC4 RGCC BIRC5 EOMES DSC3 TP63 TNFRSF10C SIVA1 CCNG1 EEF1A1 TAP1 PRKAB1 DNMT1 BAX HSPA8 SCN3B MAD1L1 RPS27L TP73 IER3 HSP90AB1 PCNA TP53 TP53I3 CASP6 SOD2 EDN2 SLC7A4 CAV1 PYCARD TRPM2 TPK1 GDF15 GML IGFBP3 ANLN TP53INP1 XPC PRDM1 UBD HGF SH2D1A RABGGTA SCGB1D2 DDR1 ABCB1 VDR AIFM2 RNF144B SEMA3B HTT TSC2 SESN1 TRIM22 DUSP5 NOS3 PML EPHA2 ZMAT3 PLAGL1 STEAP3 UBTD1 DSCC1 CD82 PPM1J SLC38A2 FDXR CRYZ RB1 TNFRSF10D BNIP3L KRT8 LGALS3 PLK3 MMP2 PCBP4 MET FOS EGFR BTG2 CCNK ARHGEF7 FLT1 BID BBC3 DKK1 MDM2 SCARA3 TIGAR CTSD S100A2 PERP PMAIP1 PLK2 TRIAP1 DDIT4 PDGFC CDC25C CDKN1A SFN TYRP1 PHLDA3 ODC1 PTEN TNFRSF10A APC CX3CL1 XRCC5
Column: 12864_2015_1643_MOESM4_ESM.xlsx-Miscellaneous_PMID_19602281-Unnamed_1

Genes (11): TGFA YAP1 GAS6 MAP2K3 TRIM32 E2F7 KITLG HRAS KCTD1 APOBEC3H PDE2A
Column: 12864_2015_1643_MOESM7_ESM.xlsx-MCF7shp53_MCF7_vector-16h

Genes (12): PDE2A TCEAL1 E2F7 MAP2K3 TGFA GAS6 KCTD1 HRAS KITLG YAP1 TRAT1 APOBEC3H
Column: 12864_2015_1643_MOESM7_ESM.xlsx-MCF7shp53_MCF7_vector-24h

Paper: PMC4470028
